Gene lists read by software from the paper's tables and supplementary files (Rummagene). Names were converted to human gene symbols, whatever the organism studied; row order is not kept.

Genes (22): MRPS17, FLNC, PTCD3, SPECC1L, FOSL2, EIF2S2, TRAF2, SGO1, EHD2, SFMBT1, AKIRIN1, ESF1, AHNAK, TP53BP1, SAMHD1, STK26, DNAJC9, XPC, PURB, CASP7, CSPP1, NSFL1C
Column: 12935_2021_Article_2286.nxml--Gene_Names
Caption: expressed phosphoproteins between the IL-6 group and the Lob group were predicted using NetPhos **3**  Highly connected predicted kinases in the protein–protein interaction in the STRING databaseMitogen-activated protein kinase 13MAPK11MAPK12MAPK14PRKDCCSNK2A1GSK3AGSK3BCDK1CDK5PRKCBProtein kinase C beta typePRKCAAKT1RPS6KA1PRKACBPRKACGCSNK1A1Mitogen-activated protein kinase 11MAPK13RPS6KA2RPS6KA3PRKG1

Genes (20): CSNK1A1, CDK1, CDK5, MAPK13, MAPK12, PRKACG, GSK3A, PRKG1, PRKCB, GSK3B, RPS6KA3, CSNK2A1, RPS6KA1, PRKDC, MAPK14, PRKCA, RPS6KA2, MAPK11, AKT1, PRKACB
Column: 12935_2021_Article_2286.nxml--Protein_name

Paper: PMC8557500
